Paper: PMC10427739
Gene lists read by software from the paper's tables and supplementary files (Rummagene). Names were converted to human gene symbols, whatever the organism studied; row order is not kept.

Column: v1.xml-Table_2-Meta_results_BU_BM44
Genes (47): R3HDM1, ATRNL1, SV2B, ZBTB10, KATNAL2, SATB2, TPST1, ADPGK, SCN8A, GABBR2, ATP6V1H, PLPPR5, KHDRBS2, RNGTT, ADGRL3, MAN2A1, QKI, DGKB, DNAJC1, MLIP, CTNND2, PTPRN2, RIMS1, MAPK9, CTNNBIP1, DMD, PDE4B, AKT3, EXOC6, LCLAT1, ADGRB3, PCCA, PCNX2, SMAP1, CHD6, PCDH7, TTLL7, HECW1, RAPGEF5, CHD9, PDE4D, HDAC9, KHDRBS3, NELL2, ST6GAL2, NDST3, MDGA2
